Paper: PMC8883642
Source: Rummagene, which extracts columns of genes from supplementary tables. Genes are given as human symbols even where the study used another organism, and not in the table's order.

Column: 13059_2022_2627_MOESM4_ESM.xlsx-Table_S4-Table_S4_Class-specific_regulators_identified_from_the_TCGA_pan-cancer_ATAC-seq_data_set
Caption: class from the perspective of transcriptional regulators. Technically, we obtained 521 binding motifs of **4**  Additional file 4: Table S4. Class-specific regulators identified from the TCGA pan-cancer ATAC-seq data set
Genes (11): FOSL2, INSM1, JUNB, KLF9, RELA, SP3, TCP1, TP53, TP63, TP73, ZBTB18

Column: 13059_2022_2627_MOESM4_ESM.xlsx-Table_S4-Unnamed_4
Genes (10): ATF7, BATF3, E2F2, EN2, NFYA, RFX1, RFX2, RFX3, RFX4, ZBTB7B

Column: 13059_2022_2627_MOESM4_ESM.xlsx-Table_S4-Unnamed_8
Genes (10): CDX2, ELF5, GATA5, GATA6, HNF4A, HNF4G, LEF1, TBX20, TCF7L1, TCF7L2

Column: 13059_2022_2627_MOESM4_ESM.xlsx-Table_S4-Unnamed_12
Genes (13): DUXA, GLIS1, GSC2, HAT1, HNF1A, HNF1B, MAFG, PAX1, PAX5, PAX9, PRDM1, TEAD1, TEAD2
